Paper: PMC10266455
Gene lists read by software from the paper's tables and supplementary files (Rummagene). Names were converted to human gene symbols, whatever the organism studied; row order is not kept.

Column: SC-014-D3SC00636K-s001.pdf-3-Unnamed_0
Genes (5): PLAC8 C4A C5 C12orf57 C9
